Source: Rummagene, which extracts columns of genes from supplementary tables. Genes are given as human symbols even where the study used another organism, and not in the table's order.

Genes (22): MBTPS1, PARVA, MPZL2, FUCA1, IER3, PSMA6, RNASET2, CD40, CD5, SELL, ARL1, MARK4, ADM, GMFG, UCKL1, RPS6KA1, TUBB6, AQP3, STAG3, GPR161, ARID3B, LIMA1
Column: TCA-17-e70244.nxml-TABLE_1-Gene

Genes (251): CYTH4, BID, RBIS, CPA3, CKAP2L, CD37, C1orf162, CAMK4, CNOT6L, ARAP2, CCL13, CYBB, CCDC88B, CAPZB, C1QC, CCR1, CDKN3, ALOX5, CENPE, BCL2A1, CYTIP, CENPM, CCR7, C5AR1, CTSS, ARPC1B, CDC20, ARMH1, CDCA8, CACNA2D2, CD300A, CTLA4, C21orf58, CD80, CXCL3, BTK, ATAD2, APH1A, CD8A, BTG1, BLM, CDCA3, C11orf96, CSF2RB, CLEC4E, ARHGAP4, ARHGDIB, CXCR6, AQP3, A2M, CALML5, CLSPN, APOLD1, CD5, CHIT1, C18orf54, ARHGAP25, CMKLR1, C1QBP, ANKRD44, BUD31, CDKN2C, ANP32B, CCR5, CBX6, CHST2, CD79A, C1QB, CEP135, CXCR4, BCL11A, ATP2A3, COL4A2, BCL11B, ACP5, CDKN1B, ABTB1, CD3D, SPACDR, CENPK, CALML3, CAPG, CYTH1, BTG2, BIRC5, CPT1A, CCR2, ADGRF3, CD300E, CD68, CYBA, TASL, CTSZ, ATF3, BAG1, CD96, CLEC4A, CDK6, CHAC2, CALM3, ACRBP, BRD1, CCL5, CHST11, CA2, ARHGAP9, CCNB2, ARID3B, APOC1, ATP5MGL, CCL2, CSTA, ASF1B, C1orf54, CDCA5, CCL8, CD53, ATP5F1E, CDC25C, CCND2, CIB2, CD8B, CD79B, CCL7, ATP5MC2, AURKB, CD4, CCL3, CNTRL, ATP5MG, CITED2, CREM, CCNI, COL4A1, CORO1A, DBF4, APOBEC3G, AIF1, CHAF1A, ALDH16A1, CHCHD10, CFD, TRIR, ASPM, ARPC2, CD163, COL3A1, CD1E, CARD8, DAB2, AP1S2, ARHGAP45, CDK1, ADAP2, CCL4L2, ARRB2, BGN, CSRNP1, CCL20, CCDC85B, ANAPC15, CCNA2, ARHGEF1, AGER, ALOX5AP, CXCL13, BRD2, CCL18, CD48, CKS1B, CEBPZ, CCL23, CD3E, APBB1IP, CXCL16, CD2, ARHGAP15, CD83, AOAH, CCSAP, CD93, ADA2, CCDC51, C1QA, CKAP2, ANP32A, ATG16L1, CD3G, CXCR3, CCL4, CD7, COTL1, CDH24, ACADS, CD69, CTSW, BUB1, ACAP1, CLECL1, AKT3, ATG7, CD52, CST7, COL5A2, ADA, CALML4, CXCL8, CD86, ALDH1A1, CD14, ABI3, CEP55, COL10A1, CRTAM, VSIR, CD6, COX16, CPVL, ARID3A, CD300LF, CSF3, ARHGEF6, ARPC5, ARHGAP11A, CD84, AXL, CLEC10A, AKAP5, CBFA2T3, CSF1R, CCR6, C12orf75, APOE, CAPZA1, BRD4, CCNB1, CENPF, C22orf39, BHMT2, BIN2, CDCA2, CD27, CXCL9, COMMD8, CD36, CDC45, ARHGAP30, CD247, CSF3R, AREG, ARID5A
Column: TCA-17-e70244-s002.docx-0-Gene

Genes (248): FLT3, HAUS6, IKZF1, GABRA2, HLA-DQB1, IL18R1, DOCK2, E2F2, FUS, EFHD2, H1-5, JAML, JCHAIN, HNRNPA1, EIF3M, IFFO1, PIMREG, EVI2B, IL4I1, ICAM4, FPR3, FCER1G, E2F7, IL2RG, FGD5, HHEX, KNSTRN, SACK1D, FABP4, HAMP, GPR183, DDX24, DEPDC1, HAVCR2, KIFC1, DNASE1L3, KPNA2, FPR2, FTH1, FKBP8, GRWD1, FERMT3, IDI1, KIF14, ITGB2, EIF3G, HCLS1, FUOM, KLF2, GMFG, LAMP5, ID2, DUOX1, GZMH, KDM6B, IL2RB, GAS6, H4C6, GZMA, HSPA6, IRF7, FGR, TENT5C, DCN, HMGB2, FOLR2, EEF1D, NIBAN1, HK3, HSD17B14, HCAR3, FEN1, IKZF3, NOP53, DDX21, FCN1, KDM1B, EVI2A, GLIPR2, KCNAB2, HAUS8, FCGR2A, KCNMA1, GRAP2, CALHM6, IRF4, HJURP, LAT, FRMD4B, JAK3, LBX2, ID3, GRK2, IL1B, DEPDC1B, HELLS, H1-4, ETS1, GIMAP6, GBP5, DDX39A, FMNL3, FCHSD2, FPR1, FCGR1A, JUN, KRT5, DNAJB4, GIMAP4, HMOX1, KBTBD2, IRF8, DUSP5, IL21R, FBXO5, IQGAP2, IFNG, FMNL1, HPGDS, IL1RN, GOLGA7, LAT2, ITK, ITGAX, FXYD5, CYRIB, EZH2, ELMO1, LCK, DDT, GPSM3, FTL, HNRNPU, DEF6, FFAR4, H1-3, GPNMB, EMP3, JUNB, DLGAP5, FYN, LCP1, KIF20B, EIF3F, H1-1, H2AC12, IL2RA, GZMK, DMC1, JUND, GNG2, FCHO1, HLA-DPA1, FCGR2B, KIF2C, KIAA1549L, EHD1, IL7R, HCST, GTSE1, IL16, ITGA4, KIF23, GYPC, DOK3, EID3, DDHD1, FOSB, GIMAP7, IQSEC1, IL10RA, DENND1C, GABPB1, HLA-DQA2, LAYN, LCP2, H4C3, ESCO2, HSPA1B, LDLR, LAG3, CIP2A, DUSP4, HSPD1, ICOS, KIF11, FANCI, GPX2, DNMT1, HBEGF, ITM2A, DOK2, FDPS, EEF1B2, FNBP1, H2AC11, ITGB7, DUSP2, FAM78A, INCENP, IGSF6, LBR, ERH, GIMAP8, EEF2, RESF1, HNRNPD, IVNS1ABP, ENSA, GPR84, GNLY, DEK, FOSL2, DOK1, IER3, H2BC9, HCK, GZMB, KIF15, PCLAF, DPP7, GATA3, IFI30, FCGR3A, FMO2, FCER1A, FYB1, GPRIN3, ITGB3BP, DIAPH3, KNL1, IGLL5, H2AC20, GMIP, LAIR1, ITGAL, DNAJA1, FOXM1, EVL, RFLNB, FANCD2, TOGARAM2, FNDC5, KLF6, LAPTM5, GPR65, FGL2, DUT
Column: TCA-17-e70244-s002.docx-0-Gene_1

Genes (237): RETN, NCF1, PEA15, PTPRCAP, MARCO, NRN1, MZB1, PLEKHO1, RILPL2, MPEG1, PHF5A, MYBL2, RBM25, RGS19, PTGDS, PLK3, P2RX5, RPL11, RASAL3, PRKCQ, RGS2, MSR1, PYHIN1, NLRC4, NTS, RPL21, PTGS2, PHF11, LILRB1, RNF166, MMP12, NUDT1, MEF2C, RPL12, RAP1A, NUF2, PAQR8, MAP4K1, MS4A1, PIK3AP1, MAP2K3, PLK1, LPAR5, PNRC1, PALD1, MMS22L, PRKCH, PPP1R15A, PTPN7, RHOH, RPL10, NTM, RAD51, PLXDC2, NPL, MS4A6A, MS4A7, MAGEA4, PRAME, PSTPIP1, METAP2, P2RY10, MNDA, PIK3R5, NOTCH1, PRDM1, RPL19, PLA2G7, MS4A4A, NCKAP1L, SYNE3, PLA2G1B, LY86, PPIB, PTTG1, LMNB1, RECQL, MTHFS, LILRB4, PPP1R14A, PHLDA1, RNASET2, LRRC8C, PLCL2, OAZ1, PDLIM2, MCM10, RHOG, MT1G, NUCLEOLIN, MCL1, PIM2, PIF1, LEF1, LIPA, PBK, PARVG, RPL14, RPH3A, MIDN, PLD4, LGALS2, LPXN, PTMS, NR4A3, PPP1CA, OSM, MRC1, PTPRZ1, PFDN6, MATK, RNF38, REEP1, PIK3CG, POLQ, POU2F2, MSC, PRPF38B, PRC1, PPP1R16B, RAC2, PFN1, PRKCB, MAP2K6, NCAPG, NCAPG2, PGC, LSP1, MAGOH, NR4A2, NCAPH, LST1, PTPRC, NKG7, POLR2M, RASSF2, PSMG2, MIF4GD, PTCH2, MYO1F, NUCKS1, MAPKAP1, PAFAH1B1, NBEAL1, LDLRAD4, PLEK, PDE4B, MRPL48, LMO4, OLR1, MAP1A, MYL9, LYZ, RPL18A, MYADM, PLEKHA2, RNF125, RELT, MAT2A, OSCAR, PDE6B, PPP3R1, RLF, RGS10, PCNA, NFIL3, MRPS18C, PILRA, RPL10A, PIM1, RNASE6, PRF1, OLFM4, RPL22, MMP19, NCAPD3, MME, RGS18, RGCC, PSMB7, MKI67, MFNG, LTB, RAB5C, ODF2, LIG1, NR4A1, NCF4, PDCD4, RAD21, LUM, RALGDS, PTGER4, PPDPF, RPL13A, RPL23A, LIMD2, MOB1A, RND1, PLEKHO2, RAB8B, NDRG2, RBBP6, MPP1, PARVB, PLIN2, NUSAP1, MAP3K8, OPRM1, MS4A14, PRELID1, PIK3CD, RB1, NEIL3, OST4, PRR11, RANBP1, RAD51AP1, PHACTR1, RGS1, PLCB2, NCF2, RARRES1, MCOLN2, PDIA6, RPL26, NTRK2, PI3, IRAG2, RASGRP2, NAP1L1, PREX1, RGS16, MYO9B, LRRC26, RCSD1, PABPC1
Column: TCA-17-e70244-s002.docx-0-Gene_2

Genes (244): RPL35, TOP2A, RTKN2, SIRPG, RPS10, VTI1B, SFTPD, TIGIT, SRGN, RPS17, TPSB2, MT-ND1, MT-CO2, ZNF683, MT-ND5, RPL27A, TMCC1, WDR76, TFEC, RPS8, SPC25, TBCD, ZNF394, MT-ND3, TCF4, TAGAP, RPS24, TNFSF4, SIRPA, SLAMF1, SPP1, SPIB, RPL30, RPS3, RRM1, ZC3HAV1, VRK1, SDCBP, SAMSN1, SASH3, TNFRSF1B, SLA2, SIMC1, ZNF585B, TUBA1B, SLC31A2, TMEM44, SYF2, RPL28, RPS12, SUSD3, TPSAB1, ZFP36L2, TMEM156, UTY, S100A2, ZNF331, RPSA, XCL1, RPL5, SHCBP1, VENTX, MT-ATP6, TROAP, RPS6KA1, CXCL8, S1PR4, SLC7A7, SET, ZCCHC2, WAS, RPS16, ZNF445, ZC3H12D, UBE2E2, TNFRSF4, RPL3, SMAP2, TCEANC2, RPLP1, SLC25A6, SNRNP70, UBA52, RPS6, SAMHD1, TRAPPC10, UCP2, TRA2B, RUNX3, STK4, SDHC, RPS27A, YWHAH, ZNF230, TSHZ3, TNNT1, SSH2, SLC25A16, ZWINT, RPS15, YY1, S100A4, TNFAIP3, TNFSF8, TBCC, VASP, ZNF556, WIPF1, TTK, STMN1, ZEB2, SLC2A6, TRIM11, WDPCP, S100B, MT-CYB, SH3BP1, TNF, TMEM119, ZNF90, SMC4, SLA, RPS25, STARD8, RPS6KA4, ZBTB7A, TBC1D10C, SDS, RPL32, SOBP, RPS9, MT-ND4, SELPLG, ZNF143, SPI1, TNFRSF25, RPS2, RPS15A, TTN, SAPCD2, TMEM52B, TMEM160, TUBB, SPOCK2, MT-CO1, RPS11, RPS27, SP140, STK17B, ZNF506, SELL, TAOK3, SPAG5, TPM3, TAF1D, RPS5, TMPO, TLE4, UAP1, TYROBP, TRAF3IP3, TFRC, UQCRB, SPRR2A, RPS4X, RPS28, MT-ND2, TACC3, SMIM5, RRM2, SNCA, RPS13, THEMIS2, RPL7A, SELENOP, RPS7, VSIG4, SPNS3, RPS19, TDP2, SLC2A3, SPTY2D1, UBE2T, TARP, SMCHD1, SPC24, STAB1, SNX10, SEPTIN6, UBE2C, TGFB1, SFTPC, YBX1, SEMA4A, TRAT1, SPN, RTF1, RPL35A, RPL36A, UBA2, SEMA6D, SLAMF8, SCGB1A1, RPS18, H3-3A, SUMF2, TNFRSF18, TAF13, SMIM17, TOX, RACK1, TUBB6, SOD3, TPX2, TAGLN, TMEM88, SATB1, TTC39C, SIGLEC9, VAV1, SH2D1A, MT-CO3, STAT4, THEMIS, TRPV2, SRSF9, TPT1, STAP1, SFPQ, TGM1, RPS20, SPDL1, TYMP, TPGS1, RPLP2, SH2D2A, TTL, TMEM37, SFTPA1, TREM2, RPS29, TNFAIP1, SLC37A2, WIF1
Column: TCA-17-e70244-s002.docx-0-Gene_3

Genes (584): BBX, CFAP20, ARHGAP10, CDC42EP5, CYP51A1, DDIT4, DGKQ, B9D1, MIA2, ACY3, BBS2, CYP2B6, ABCA12, AMZ2, ABHD4, AAMDC, DNAH6, DUSP1, CNFN, ATMIN, BACE2, DZANK1, AKR1C2, CFTR, CHST15, DGCR2, BACE1, DZIP1, ADHFE1, CTDSP2, DKK3, CNDP2, BLCAP, INAVA, DIO1, CHIC1, CEACAM5, ANG, CMTM4, APC, ACOT7, DNAJA3, BAIAP2L1, CCDC171, CETN3, AZGP1, BSG, CIDEC, CMC4, CNN2, BICC1, BCAR3, AKR1C3, CCDC71L, DCP1B, C8B, ARHGEF35, ARHGEF33, CARD19, ABCC6, CTNNA1, CASP6, BCAR1, CAMK2N1, EDRF1, DYNC1LI2, CFDP1, DCBLD2, ANGPTL4, ATP9A, CYP24A1, DOCK3, BEND5, BBOF1, CD109, CHMP1A, DDR1, CEACAM1, B3GALNT1, CDK2AP1, ACSL5, DDX60, DDX41, ACOX2, CEP126, ATP13A2, DAP, CCT2, C5orf15, CNIH3, CFAP263, CGREF1, C1QTNF3, AMPH, ADGRG2, AASS, ANKRA2, ANOS1, CYB561, EFEMP1, CCS, CLDN4, DPY19L3, BCLAF3, ANXA2, ADM, ARHGAP5, CCDC43, CCDC142, CYP27C1, CDS1, CIB1, CFAP221, CSTF3, CEACAM6, NICOL1, AGFG2, CPNE8, DHX35, DAB2IP, COG7, ADGRF5, CCDC144A, AK3, ABHD16A, CPNE1, AMFR, ADH1C, DPYD, AGGF1, CTSO, CDK4, CAPN6, CTSE, BMP1, CAV2, CXCL14, CTSD, CBFA2T2, BFSP1, BCKDK, CNNM1, DNTTIP1, ADGRL2, EEF1G, DYNC1H1, ANO5, ADD1, ATOH8, CPM, BRPF3, AVIL, CDH11, ABCA4, DNAJC17, CHPF2, EHD2, DEFB4A, CUL5, CPSF6, CALD1, AGR2, DCAF13, CEP44, CDK14, EDA, CCDC127, ADAT1, EGFR, AIDA, CARD6, CAMK2G, CCDC192, EDA2R, CKAP4, SAMTOR, CFAP97, ATP2B4, ACTN1, CHI3L1, ARAP3, DCHS1, B4GALT7, EDEM2, DPH6, ARHGAP24, DUSP6, AMY2B, ACCS, ABLIM3, ANKDD1B, BCDIN3D, CHD9, DDIT3, CDKN2B, ATP6V0E1, BPIFA2, C5orf24, C14orf119, CCDC160, BEAN1, BMP3, CRNKL1, C16orf46, COQ9, ANXA5, DYNC2H1, CMBL, CLDN10, ANKRD36B, CD164L2, BRAT1, DEMA1, DLG3, TCIM, EIF4G3, CRIP2, DOK5, CCBE1, BBS1, ATAD1, GOLM2, CHSY3, CHST1, EIF2AK4, DOCK1, CISH, C3, AK4, ATG9B, B3GALT6, AARS1, CARD14, CD38, CDKL3, C16orf95, ABCC1, ARSL, CRYBG3, ABCC3, APOBEC2, ALDH18A1, AMIGO2, CYTH3, BICDL2, DNAL1, C15orf62, CHD6, CHID1, ABCB6, ALOX15B, APBB3, DHRS3, DHX29, BCL2L1, CCK, BCL2L15, ASCC3, AGA, ELL3, ADGRA3, CARD10, CFB, DUS4L, DPY19L1, BMF, ARL16, ARFGAP1, CALU, EDIL3, CHPF, ADCY1, AAR2, BIVM, BCKDHA, DECR2, DST, CCDC186, ARHGEF12, CANT1, CYB5A, CES1, CFAP69, DAD1, CFH, CNTNAP2, GATD3, ARSJ, ELOVL6, BLID, AGTRAP, CDC25B, EFCAB13, DNAJB12, ABCF2, CDH15, APLP2, ANXA3, CLDN12, CETN2, CSNK1D, ACSF3, ADGRL1, B4GALT1, CLN3, ANO3, NKAPD1, CXXC5, CCNO, COL1A2, ACSM1, CCDC148, AGT, COX11, ANO6, DEXI, DCUN1D4, ADAM9, AVL9, DENND4C, ANTXR2, CFAP300, CYP4X1, CYB561D1, APBA2, ABHD17C, CLCN3, CYB5R1, CASP7, CDCP1, ATXN2L, DSG2, AP1G1, ABTB3, CCL28, KICS2, CST3, COG4, BBS12, B4GALNT1, CLDN3, BEX3, CSF1, TOP6BL, CHST3, ATP6V0E2, CPD, ADAMTS6, C11orf71, CLK4, DNAJC12, POPDC1, CPE, EFNA5, ATG101, EDN2, ARHGEF38, CRABP2, ARHGAP23, APMAP, AGAP5, ACSF2, CXCL12, BTC, ABHD11, DMAC2, DIABLO, ILRUN, CNOT8, ARFRP1, CTSF, GSDME, BRCC3, CMTR2, CDIPT, DPY19L2, CCNJL, AKR1B1, AKR1C1, ALDH7A1, IFT38, ALDOA, DNMBP, CNPY2, CEMIP, ECE1, CBY3, DENND2A, ALDH1A3, ADGRG1, CREB3L2, CADPS, CAST, CDC42BPA, ARHGAP29, ADGRF1, DDX60L, AK9, ARRDC3, CCNG2, DCTN2, CRAT, ASAP3, C1S, COL1A1, ARX, ARFGEF2, CDC42EP1, CDA, CH25H, CXCL17, CST6, EEF1AKMT1, ELMO3, ATAD3C, CAPN8, ANKMY2, ANKRD18A, AGAP6, COL21A1, ARPC1A, AMT, APOD, CD74, AKAP1, AQP1, ACSL1, CDH3, COL17A1, DNAJB14, BDH2, CASP10, CD99L2, AFDN, DAG1, STEEP1, DYNC2LI1, ATP23, AARS2, ADCY9, DDX46, CNOT2, COL7A1, COL6A2, C1GALT1C1, DCAF4, CCDC126, CANX, ATP13A4, RUSF1, UQCC4, CCND1, DYRK2, CYP27B1, DDX47, ARHGAP40, DNAH2, ACACA, DNER, BMP8A, ARL4D, DTX2, EHF, AP5S1, CXCL6, ZFTRAF1, DPP4, DSP, DSTN, EFL1, ADGRG6, COL6A1, DBN1, ACO1, EGLN1, ARMCX4, DTX3, COL4A5, COMTD1, CX3CL1, CFI, ASPH, XTBD1, BEX2, CNNM4, CLSTN1, AKAP6, AKR1B10, CHGB, DDIT4L, AHI1, BPIFA1, BCAP31, AFAP1, CYB5R3, DLGAP4, CUL7, CP, ARL14, CCSER1, AFF4, CASK, DDAH1, CDC20B, C11orf91, C1QTNF1, BBOX1, CEP112, VPS35L, ARL4A, ACVR1, AHNAK2, CFAP53, BOK, DPYSL3, CD59, EDNRA, CD46, ARHGAP17, DUSP23, COL13A1, ARRDC2, CAPN2, MICOS13, CGN, ATP2C2, CD40, DNAJC15, EFNA4, CTTNBP2, EEF2K, ALG9, BCS1L, DGCR6, ABHD12, CTF1, AHCY, CWC27, CDK7, DNALI1, APOOL, DYSF, DSC2, C1orf115, BOLA1, ADAM15, CST4, CAMK2D, DTWD2, ALG3, AIG1, CYP7B1, DCUN1D3, DNAH11, ACLY, ANKAR, ATP6V0C, EGLN3, CHMP4C, ARF5, DNAH7, BMERB1, ADGRV1, C1R, CCDC7, COMT, ADGRF4, ELMO2, CD276, CDH1, CLINT1, CDKN2A, CLDN2, CDK5RAP1, ARL1, PIERCE1, DCLK1, ANKIB1, ARSD, AP4S1, ARL2BP, CAPN13, C6orf89, CAND1
Column: TCA-17-e70244-s003.docx-0-gene

Genes (443): GBP3, KYAT3, LBP, ERO1A, FBXO31, IRX3, RTL8B, GPR37, IFT140, RTL8C, FLRT3, HTRA1, GREB1, LIPK, ITGB8, KLK6, GRB10, KIAA1549, FAM174B, ENDOD1, EMP1, INTS5, IGFBP6, HOXB7, ERBIN, LAMB1, KIAA1191, ITPKA, ITGB3, FAM193B, GLB1L3, HYAL2, LIPT1, FASTK, FLNB, HDAC8, LARS1, FGF13, FAHD1, LEPR, GEMIN8, FAM234B, KCNMB4, HHATL, FAM81B, HLA-G, GCNT1, ENPP3, GSTK1, FRMD6, GLRB, FKBP7, HELZ2, KLHL2, ITFG1, DIPK1B, FAM114A1, KLHL27, FZD2, SACK1A, ITGA3, GPR161, FAXDC2, BTBD8, GJB2, IVL, GTF3C1, FZD1, FGG, FAAH2, KBTBD12, HAS2, HM13, FURIN, KRABD2, GRAMD1C, JADE2, FAM114A2, GFPT2, FAM110C, FAM234A, GRIN2C, CRACDL, LEMD2, HMOX2, EPCAM, PRORP, FGL1, FAM89A, GALNT12, HEATR5A, IP6K3, IGF2R, IFITM1, FA2H, GABARAP, FAM177B, LMAN1, GALNT10, EPHX3, GPC6, GLIS2, KLHDC1, LNPK, HMGN5, DELE1, ITGA1, FHIP1A, FKBP5, LAMA4, EXTL3, SHISAL1, GPR22, IDO1, GJB3, FGB, HENMT1, ENKD1, KRT16, KANSL3, KLF8, ERCC4, HEXB, LARS2, ENC1, HES2, ISM1, FAAH, KRT18, KMT5B, LLGL2, GTPBP10, HIPK2, GOLGA1, IL15, GNS, HPF1, FGFBP1, FNDC4, F3, ETFBKMT, HTT, GFAP, KIAA1217, ILDR1, FUCA1, FEZF1, F11R, EML5, FHOD3, KLHDC10, GSE1, GATAD1, KRT15, GALNT14, FUT3, FASN, LARGE1, GPR39, GOPC, FHL2, FAM20A, HELQ, EPHB2, ERBB2, GLB1, ENG, GPAT2, LAMB3, GLDN, LARP1, GET4, HSD17B4, ITGB6, ITM2B, FMC1, KCNJ1, ERO1B, IGFBPL1, ESRP2, FGA, LAMA5, LDLRAP1, IL6ST, ZBED8L, GGT5, HLA-DRB5, LGR4, IST1, HBQ1, HOMER3, HS2ST1, KCNK12, MARF1, KAT14, EPHB4, KCNA3, SMIM26, F2RL1, FBXO32, HMGB3, IL4R, IGFBP4, HIP1, HILPDA, HPGD, LMAN2L, HLTF, ETV1, GSS, GRM4, HSD3B7, GUCY2D, ERI2, FYCO1, HACD3, HID1, KDR, KLHL35, GRIP1, FGD6, KIZ, GPM6B, SINHCAF, ID1, KNOP1, POGLUT3, GOLM1, SMIM31, IMMP2L, IGF2BP2, KCNN4, HIP1R, KYAT1, GLG1, GPRC5C, ITPRIPL2, HSD17B10, KCTD1, HUWE1, FHIP2A, ERVMER34-1, LAD1, FOXF2, GRIK2, HOPX, GRAMD2B, GADD45B, FGD1, FAP, GNG12, HIBADH, ERGIC3, ITGA2, FLYWCH2, IL1R1, IL20RB, LCMT1, GUCY1A1, GAREM2, IQCK, ITGAV, ITGB4, GLTP, ETFB, LIMA1, ZNF875, ENGASE, FRMD5, KIAA1671, ESYT2, INPP4B, HFE, KIT, EPB41L4A, IL13RA1, LIN7C, ISOC1, H4C11, FAM76A, GPCPD1, HEXD, GNAL, L2HGDH, JAG1, FNDC10, KDM5D, FABP6, IDS, GJC3, CIBAR1, HSPB1, KRT80, HARS1, KIAA0232, LAMB2, FSTL3, JMJD4, FER, GPR87, FSTL4, GADD45G, FKBP11, LMO3, KIF3B, FHOD1, LCA5L, FBLN2, FBXL5, GPX3, HABP2, GABARAPL2, GPX7, KLHDC7A, FKBP9, LGR6, GCN1, ENOSF1, C10orf143, IFNGR1, ERBB3, LAMC2, GNAI1, FOXP2, JMJD7, KAT8, GNPTG, GON7, GSTT1, IFITM10, IFT122, FAF2, ITPKC, FAM174A, IFT43, HERC2, LDOC1, GCSH, GNAS, FAM47E, KRT7, FUT2, HDX, FAM13A, GTF2IRD1, ISCA2, INA, GPC3, LEPROT, ENTPD6, INTU, KITLG, FLRT2, FAM135A, HLA-DOA, GEMIN5, HSPA9, FSIP2, FAM169A, EVA1A, FXYD3, KCNE2, FOXQ1, H2AC8, KRABD1, HHIPL2, GHDC, ERCC6, GRHL1, KCNS3, HIKESHI, FRS2, FAM120C, HHLA2, GPAT3, ESRP1, LGALS3BP, LLPH, DRC11, IK, GASK1B, GALT, H2BC12, GPR12, KRT8, FKBP14, IL36RN, ENOPH1, IFI27, HP, IRAK3, HOOK1, HTR3A, FOXK1, ERGIC1, FZD6, ELOVL7, H2AJ, KRT17, KRTCAP2, G3BP1, HYDIN, HSPA4L, INTS1, IFT81, LAMP2, EXOC3, EPB41L1, FAM3C, LIFR, FLNA, GABRE, KLHL5, FAT1, EXOC3L1, FNDC3A, KCTD21, LAPTM4B, HEMK1, FBXL2, GOT2, GOLGA8A, IGF1R, FN1, CASTOR2, KIF16B, FARP1, IGSF3, HSBP1, KRTCAP3, RTL8A, IFITM3, KRT19, LEMD3, IGFBP5, EPHX4, GYG2, GPX8, KRT6B, FAM53A, LMAN2, ITGB5, EPDR1
Column: TCA-17-e70244-s003.docx-0-gene_1

Genes (553): RRAGA, PPP1R36, OCIAD2, LPCAT1, PLPP4, RTKN, PGAM2, MTUS1, PDGFRL, NAA20, PCDH1, PARM1, PAX8, PWWP2B, PCNX3, NSF, PIGQ, NIM1K, PDPK1, MUC4, POPDC3, NRSN2, NR2F1, PCDHB14, MAP3K6, NOL4L, MUC15, MAVS, PTPRF, RTN4IP1, PTRH2, NDUFA2, P3H4, MBTD1, PTCH1, PLEKHB1, LY6D, RTP4, RIC1, PLEC, RAB3IP, MBOAT2, PRDX2, LRCH2, RNF175, NMNAT2, MMUT, MT2A, PALB2, NR4A2, MBD6, LY6E, PRKD1, RNF26, NUCB2, MRPL3, PSMF1, PRODH, RNASEL, MYOF, NECTIN4, PRRG2, MINPP1, MAGEH1, MRPL38, NCOA5, MTHFSD, RPP14, NHEJ1, PEX12, RASEF, MCFD2, RBFOX2, MIGA2, LURAP1L, PAEP, NFIB, RLN2, PARP3, POLD4, RANBP17, OPHN1, LRP1, LYPD1, PGM2L1, RSRP1, NAPSA, LRP10, PARD6B, RALGPS2, MARVELD3, PFDN1, REG1A, PLEKHH2, NIPAL1, PGS1, PCSK1N, POMC, MFSD2A, MED14, MRM3, PLS3, PSKH1, SLC33A2, RCBTB1, RASAL2, RNF212, MBTPS1, PNN, NPEPPS, PRKAR2B, NCOA6, PSMB5, PTPA, PGM1, MRTFB, PXMP4, PPM1L, MID1, MUL1, PWWP3B, PMEPA1, NAV1, NDOR1, PLA2G10, OAT, MCRIP1, PDZK1IP1, MEDAG, LOC730098, PRUNE1, R3HDM2, PRRC1, PLXND1, RNF10, NRK, MFAP3, NHP2, RPL26L1, PPM1H, PIGG, LUC7L, MELTF, MMP15, NOTCH3, PRKCA, PLAT, PANX2, PNPO, NECTIN2, SLC60A1, LOC728743, RAB10, MT1E, NOMO1, PLXNB1, POR, MMP13, PRPF8, PNMA3, MXRA7, PROM2, PELO, PDIA4, MAP1B, PLEKHG1, PCOLCE2, NT5DC3, PERP, PMM2, NPNT, MUC20, NNMT, NECTIN1, MDM2, RPGRIP1L, PRRG4, PGK1, MYO10, MET, RHBDL2, PSMA2, OFD1, NPHP1, MICAL2, RAPH1, POC1B, PAK3, PDLIM4, RNLS, MPG, NREP, RASSF6, EEF1AKMT3, MED7, RIN1, RIOK2, NDUFA7, PGRMC1, PCLO, MBOAT7, MMP7, PRR16, MSH3, METTL1, NME5, PATJ, NDUFC1, RBSN, LTBP2, RARS1, MARK1, NPTX2, MGST2, REXO2, PPL, MB, RALGAPA2, NIPAL2, NUP107, RHOV, PHC2, PHACTR3, PFN2, PLOD1, NRP1, RFNG, NME6, PCBD1, MRPL22, LONP2, MON1A, RAB27A, MLXIP, LRRC19, NINL, NUDT9, PIP, MROH1, RNF149, PAFAH2, PLEKHG4, PRDX4, NBPF15, PPARGC1A, MPRIP, PCP4L1, MRPS17, RBM41, PRSS8, MAGED1, NKIRAS2, PDGFC, PLPP3, MAP7D2, NHS, PC, MAEA, PCGF3, PLXNB2, NAXD, NPR3, RASSF3, MALSU1, PSMB10, NT5E, PCDHGA10, PTPRU, LRP11, MIGA1, MEPE, RHOC, NOX1, PIH1D2, PIP4K2C, ROGDI, PLA2G12A, NFAT5, NCKAP1, MUC5B, MUC13, NAB2, PAPLN, MRPS34, PAXIP1, RAD51B, RABGEF1, NDUFS4, P4HB, NUDCD2, RRN3, MARK4, PCDHB10, NNT, RACK1, PDLIM1, RIN2, MKRN2OS, RGS5, NPIPB11, PFKP, NDRG4, RBCK1, PXDN, MMD, PSENEN, MBOAT1, MVP, PAPSS2, RWDD2B, MAP9, PAM, PHB1, PDXDC1, NAMPT, PHKB, LRIG3, PYCR1, MAN2A1, NR2F6, PRR15L, MYH14, PAIP1, PRLR, NOP16, OCRL, NOL3, NDUFB10, PDLIM7, RAMP1, LTF, PUDP, PKM, PIK3R2, MYO5C, RNASE4, PJA2, NFXL1, NUDT16L1, NDP, RUNDC3B, OBSL1, NECTIN3, RASD1, PLXNA3, RBKS, MT1F, LYNX1, PLEKHA7, MON2, NTN4, PELI3, RCC1L, RNF40, PON3, PTGER2, QPCT, PTTG1IP, ROMO1, RPN2, RGS14, NDUFAB1, MYO1D, PLPP5, NUDCD3, NGRN, PJA1, MFGE8, RNF128, MST1R, PHYKPL, RAB27B, NPDC1, RNASE1, MRPL57, MRPL58, RTN4RL1, LPGAT1, RAB40C, LRSAM1, MTFP1, RERG, RBPMS, PRSS1, METTL26, NQO1, RHBDF1, NAXE, PSMC2, MFSD8, PCDHB4, MT1M, OSBP, PRELID3B, RAB36, PTOV1, RGMB, MAOA, RABAC1, PKIB, MBNL2, OSMR, OAS3, NPTN, MRM2, PODN, CFAP91, NGEF, NEURL1B, PURA, NPAS3, LRRTM2, RAP1B, LRP4, LYPD3, POF1B, OCLN, PXN, MR1, MTX3, MYEOV, PLCB1, PDZD11, PDPR, RASGRF2, NMRAL1, MPZL2, LY75, MGST1, RBM12, PCMTD2, PCNP, MCM9, PUM3, OSTM1, OSBPL6, NANP, PDXP, RHPN2, RAD50, PTK2, LRRC8A, OS9, RAI2, RIDA, PLAAT4, MEGF10, NAALADL2, LOX, POC5, PDK3, MRPL53, RTN4RL2, MUC16, MMP1, PHF12, NRP2, PLLP, MSRB1, MOCS2, NSMCE1, MCTS1, PHLDA2, NDFIP1, RHOBTB3, MCRIP2, PAGR1, NIPSNAP1, MAPRE2, MAGT1, PDLIM5, ROS1, LPIN2, PLAU, NUP62CL, RNF14, PHOSPHO2, PPP2CB, REEP5, NDUFAF2, MT1X, NETO2, RMND5B, OAS1, P2RY6, MYDGF, NET1, PKD2, PRELID2, PITX1, PLPP2, MEGF8, RDH16, PTGFRN, NEMP1, OXT, PENK, MCOLN3, RASD2, RSPRY1, PEX11G, MANSC1, PRSS23, PPFIBP1, P4HA2, REM2, PCDH7, PSMA6, NPIPB15, PLEKHG3, RBMS3, NOB1, LRRC61, RIC3, RNPC3, PML, REEP6, MRPL32, PSMD7, MDK, RERE, MARVELD1, PCDHB12, KGD4, PPIC, LRP3, PLPPR2, PRKAB1, PRSS3, MOCS1, POT1, MICAL3, SAXO6, MAP3K1, PTGES, MLLT1, PIGT, MYO1E, MAPK8IP1, MMP28, NUDT13, RAB24, MAGED2, NFATC3, MGAT4B, NTHL1, PSD3, P4HA3, MED9, PYGB, PLOD3, PARVA, MID2
Column: TCA-17-e70244-s003.docx-0-gene_2

Genes (578): TM9SF1, SEL1L3, ZFYVE16, DYNC2I1, ZNF507, TNFRSF1A, WFDC2, TPCN2, ZDHHC9, PGAP6, WFDC3, UCKL1, SPINT2, SRD5A3, VIPR1, SMIM3, SIL1, STOX1, SLC9A7, TGFA, TMEM231, SCML1, SMARCA1, ZNF605, TIMP1, UFL1, TSPAN6, UTP11, ZNF814, SLC35B4, SYT12, TUBG2, SLC35C1, SRSF6, SLC25A37, TIGD6, ZNF429, TSC2, TMEM129, SNX21, TMEM14A, TRAPPC11, UBA1, SMIM1, TGM2, STX16, SLC37A3, SMAD1, ZNF680, TMEM74B, SYNPO, TBP, SNRNP200, SYTL4, STK32A, ZNF446, ZSCAN30, ZBTB39, TPRN, SERPINE1, SLC38A7, TRIM23, SUMF1, TMEM222, TSPYL5, TAPBP, SLC34A2, SLC6A11, SLC22A4, SH3BP2, TBC1D9B, WASF1, TMTC4, TFPI, VMA12, WFIKKN1, UFSP1, TNFRSF12A, UBR5, UBE2H, TFAP2D, TMEM94, TPBG, SLC16A14, SLC12A7, STAU1, TNNI1, SLC38A11, TACSTD2, ZNF337, ZNF354B, TSPAN11, SIRT3, TBC1D32, SELENON, ZNF862, ZNF185, VWDE, SLC16A12, TCEAL4, TCTN3, TNFSF10, SLITRK6, SAR1B, ZNF239, TENM4, UGT2B7, TMEM9, TSC22D3, STAT6, SLCO3A1, TPCN1, SLIT2, TDRD7, SPTLC1, PRAG1, SPIN4, SARAF, TMX4, SYBU, ZNF737, TNC, STAG3, TTI1, SREBF1, ZNF652, SCRN1, TTLL7, SPINK13, VPS18, SERPINH1, ZNF395, ZNF595, ZDHHC16, TK2, SRFBP1, SEMA3C, ZNF2, TMEM245, TBC1D8, TBC1D10A, SPINK1, VPS50, S100A10, STMN3, TSPAN1, ZNF668, TMEM185A, TMEM205, SCAMP1, ST3GAL5, SDR16C5, SNCG, SEZ6L2, ST8SIA4, SYNDIG1L, USP9X, SLC48A1, SEC61G, SNX19, TPD52L2, UBE2Z, ZC2HC1A, TIMP2, TMEM186, ARHGAP42, TRADD, ZBTB20, TEX9, SNAI2, TNRC6A, BLTP3A, TEFM, SEMA4B, SPIDR, SPINK5, UTP20, SLC2A4RG, TMEM63C, TLE1, SCOC, ZNF789, ZNF23, SNX12, SNTB2, VKORC1, SCARB2, TGFBI, SMIM14, SCIN, SRPX2, SLC25A46, ZNF347, SGPP2, VSX1, SULT2B1, WDR19, TLR5, TCTA, ZNF839, ZNF622, SLC10A3, TMPRSS11E, SLC12A2, TMTC3, TMED3, SEPTIN8, TNS3, SEC16A, TRPV1, SPOCK1, VWA1, ZNF454, SLC25A18, TSKU, USP30, SLCO2A1, TFAP2A, ZER1, SYPL1, XDH, SEC24A, SAMD9L, ZNF354A, SPINK2, TOX4, ZNF202, ZNF718, ZDHHC6, SLC16A2, SLC26A2, SNTA1, TRABD2B, TBC1D20, STEAP3, TCAF1, SPARC, TMC5, SCRN2, SCAND3, SERINC3, UBE4A, SLC12A4, SRD5A1, WDR36, TMEM175, MTCL3, TMEM35B, SRD5A2, USE1, SMAD5, SERINC2, SAA2, TRIM9, TBC1D2B, SQSTM1, SFTPB, TMEM230, USP15, SPEF2, VOPP1, ZNF302, SIPA1, USP46, VASN, TDRD10, SSBP2, TRIM47, STYXL1, SYTL5, SPAG1, VCAN, SDC3, ZNF213, TTC9, TYW1B, TMEM265, SLPI, S100P, ZDHHC7, SERPINA5, STEAP1, TSPAN8, TET1, SPTB, TMEM167A, SLC6A3, SLC16A8, ZMAT3, ZSWIM1, WFDC10B, SARS2, UBN1, STRN4, SLC30A5, STARD10, THTPA, VWA2, SLC9A5, SPRY1, THAP6, TMEM92, SDC1, WNT5B, SHB, SLC9D1, TAF9B, ZNF490, SPRED2, SPAG4, ZSCAN12, UBXN10, SLX4IP, SORD, S100A13, ULBP2, XPOT, TRIM16, S100A16, SLC39A13, TMBIM1, WBP1L, ZNF133, SHPK, TXNDC15, STING1, SRPRA, ZNF621, TANGO6, ZNF746, ZKSCAN4, SLC39A11, TMEM161B, SH3GL1, RWDD3, SSR4, TMEM267, SLC25A43, SSH3, STAC, TGFBRAP1, ZFR2, VARS1, TIMM17B, SLC7A2, SERINC5, STT3A, SERPINA3, STEAP2, TUSC3, SULF2, TKFC, ZMAT1, ZNF43, TRIL, SKIC3, ZNF805, ZNF853, WWC1, TRIM2, SLC44A4, TRDMT1, USP11, SPATA6, SIX5, SIDT1, TMEM43, TOM1, WDFY3, VPS16, ZNF827, SLC67A1, VPS4A, SKP1, SMIM10L2A, SORT1, UNC5CL, ZFR, SV2A, VMP1, STX1A, SLC35E2B, SUN1, SGF29, S100A8, SCAND1, TMC4, ZNF341, UQCC1, TULP3, TCEAL9, TMED7, TRIP6, TOMM70, SLC35H1, TGOLN2, TRIM31, SLC35A4, SERPINA1, SERPINE2, WDR24, SHMT2, SPRR1B, TBL3, SLC16A7, ZFP90, SEMA4F, TBK1, SULT4A1, GET1, SPRED1, SRSF8, SLC38A12, TIMP3, TBC1D9, TAF7, SH2D4A, ZNF75A, TMBIM4, YEATS4, TBC1D30, TBC1D10B, UPF1, TCN1, VSTM4, SNRNP48, SPRY4, STRADA, TSPAN3, SPOCK3, SAMD12, YIPF5, TM4SF18, VPS25, SNX18, SYTL2, TM9SF4, SLC16A9, UBLCP1, SCAP, ZNF711, SMIM24, TMEM45B, UCHL1, SNCAIP, SRGAP1, TMEM59, TUBB3, SLC2A1, TPD52L1, SLCO4C1, SLC25A4, TMEM165, SULF1, ZBED8, SLF1, SPINT1, STRA6, SMPD1, SHISA9, STON2, SDC4, YKT6, ZNF134, NHERF2, SCNN1B, SCN9A, TRIM7, THBS3, TMPRSS13, SCNN1A, YIF1A, SLC43A3, SLC2A12, SYCE1L, SPACA9, TOMM6, SLC13A3, SMIM22, SDR42E1, TSPAN12, RXYLT1, SRXN1, SLC25A21, ST14, TMEM106B, SDK2, FASTKD4, S100A9, SLC35E3, TREM1, TLE2, SYNPO2, TM9SF2, SRA1, XKRX, YTHDC2, WDR45, TMEM132A, ZNF688, TMEM98, SERPINB3, TKT, TRPC1, SEMA3E, TNNC2, SLC22A17, SHISA2, TNS4, WNK3, ZNHIT1, TRAPPC2B, TECR, ZNF415, SEC24D, SEC31A, ZNF747, SF3B3, ULBP3, UGT8, ZNF646, SAP30L, CDC50B, SNX13, WDR13, SAMD15, UQCRQ, TMEM268, UBFD1, TBXT, YIPF6, TPPP, SEPHS2, TAPBPL, SUGCT, TMED1, VSTM2L, SPESP1, TRAPPC5, TSPAN31, ZFP62, TEX264, SUFU, WDR59, SEMA3A, TCERG1, SLC38A10, TAGLN2, ZNF710, SGCE, TSFM, VAC14, TBL2, MAP3K20, THBS1, TYW1, SPDEF, TMEM208, VCL, ZNF334, SMC1B, TMPRSS4, TMEM263, SMPD2, STBD1, SFRP1, SHROOM1, VEGFA, VPS9D1, TSC22D1, SYNGR3, THAP12, SENP8, STC1, SH3PXD2B, UXT, SLC37A4, SDK1
Column: TCA-17-e70244-s003.docx-0-gene_3

Genes (207): NUTM2E, TUBB6, TTC7B, RNASET2, TAF1C, PRORP, COMMD10, SNIP1, MGME1, IRF3, LRSAM1, TRARG1, NAPSA, FAM3D, STXBP2, RAPGEF6, XAB2, MKNK2, TMPPE, RINL, EHBP1, HLA-DMA, DISC1, ZNF138, HROB, CFAP58, CEP192, NSL1, HLA-G, CD164L2, ICAM5, NEK6, ATP8B4, CASP8, FBXW2, ZNF358, ACTR5, KLF13, RFXANK, CYP21A2, POLR2M, C4B, NFIX, NAF1, NOSIP, FNDC11, GPR161, GRAMD1B, BCL2L13, H2BC11, CNPY4, GMFG, CCDC81, CYP2S1, SNTB1, TNXB, ZNF257, IGL, PCP2, UCKL1, POLRMT, ATF1, ADPRM, DDX59, SMIM43, GNPAT, FGF11, KCNC3, LOC110384692, PRRT1, TRIM26, AQP3, CFAP100, REXO5, POLI, CCDC91, C4A, TMEM220, GPATCH4, COA4, CAMK1D, CLP1, HSDL1, GZMM, ERCC1, MNAT1, DMKN, LIMA1, IL18, MYH11, RTL10, WWC2, RPS6KA2, ACTMAP, CDC26, ZDHHC5, TMX2, RPS6KA1, VARS2, TRIM38, INIP, FUCA1, CORO6, TYK2, RUVBL2, ANKRD44, ICAM3, TYMP, KLF10, PSMA6, GSTO1, FLT1, FAM241A, MINK1, B3GNT5, PVALB, DNAI3, NBPF1, SNX5, CTPS1, TGS1, DYM, NECAB2, KLC1, MPZL3, MED27, MPZL2, ARID3B, SAMD4B, DISP2, TEK, TMEM86A, MYL12B, MCTP2, SIPA1L2, SELL, RIPOR1, ARL1, MCM2, MRGPRE, BTNL8, MYH3, WASF2, METTL27, RNF4, SLC27A5, PSMD5, GRTP1, GYS1, ACVR2A, MARK4, F13A1, GCN1, CTNNAL1, FLOT1, ZAP70, FOXRED2, ST3GAL6, CD40, NTN5, SECISBP2L, DIMT1, SRSF4, PTGFR, NUTM2B, APOM, HPS3, ZNF17, RC3H2, GOLGA8K, HLA-DPA1, SEC22A, CD5, SDF4, POLR1H, TBC1D4, ACD, DHDDS, MMS22L, NFKBIA, CCHCR1, NOTCH4, CHCHD7, FBXL18, CRPPA, LRRC37A2, MBTPS1, GRAMD4, STAG3, KHDRBS2, MPHOSPH6, PARVA, ADM, HYKK, HADH, NUP37, SAP18, INTS12, BTNL3, PELI2, SLC67A2, APBA3, CNR2, ABO, PPT2, IER3, SCO1
Column: TCA-17-e70244-s001.docx-0-Gene

Paper: PMC12779403
